Paper: PMC10104878 (part 29 of 99)
Source: Rummagene, which extracts columns of genes from supplementary tables. Genes are given as human symbols even where the study used another organism, and not in the table's order.

Column: 41419_2023_5788_MOESM3_ESM.txt--Unnamed_116
Caption: on five independent GBM expression datasets for all the human TFs [33] (Supplementary Table **S2**)  Supplementary Table S2
Genes (869): CTCF ZFYVE27 MGAM TCIRG1 PDS5B NOTCH1 ERAL1 TUBGCP3 USP2 DUSP1 ZBTB44 RNF138 SLC15A1 F13A1 AP2S1 EFNA5 TOP3A SUPT6H NOL11 ATXN2 AGR2 FBL E2F3 EPHA1 TMEM106A PAXIP1 FBXO31 ZFP69 MAP2K7 GTF3C1 PDGFB FBN3 CACNG5 PPP1CC CPZ DCUN1D1 GTF2I GID4 HTR1A DLG4 PCED1A RTN4RL1 CCDC38 ING1 ZNF784 DHX9 SPRR1B BAX RBMS1 KCNJ12 ADPRS PRG2 MSANTD2 TRPM6 AK3 LRGUK MEF2D TEX13A DMRTB1 G6PD RNASE6 BARHL1 ZNF33B ALG5 MRPS30 RAB11A GTF2F1 FOXP3 RHOBTB2 ZNF439 PANX1 G3BP1 PRPF8 COL11A2 BTN3A1 BRD8 CLDN6 GARIN5A VMO1 DCX RNF157 SLC25A21 PRP4K ARID4A PEF1 RAD9A SAC3D1 DRD5 EZH1 FERMT2 RABGAP1 MTARC2 EAPP GP2 WWP1 PPARD SRRM1 ASF1A PDZD4 ATP6V0C UBR5 F10 H3C1 MPPED1 FDX2 UBN2 NAALADL1 GP9 MTR TBC1D24 PEG10 RAB33A PLCH1 CCNL2 AMN FGFR2 FOXG1 HAPLN4 ZFP90 COPS7B ENOX1 HLA-E SCN2A KLK5 ITPR1 NAMPT ZBTB1 ILDR1 CCNL1 RAD54L2 FNBP1L NKG7 ZNF366 GMEB2 VWDE RPS10 PRDM4 PICALM EMP3 PECAM1 PDIA3 XPO7 VCAN INSL3 CRYBB1 ZNF776 GK2 CENPQ CHRNB3 ACTN3 TACR1 WNT11 ARAF HEBP1 PDE4A USP49 TCOF1 C9orf50 KBTBD4 CCSAP POGLUT3 ZMYM3 FOXN2 MNT CEP192 ZNF211 RARA DNAJC8 SMOC2 GRK2 LCOR RIPK4 MRE11 PANK1 CDH15 FBXO22 FRMD4B DUT KCNA6 WDR35 TYR SULT2A1 IFT122 AGXT ZDHHC22 ZNF585A EDRF1 OR10H5 SPATA25 PRM1 HMGB1 MRPL30 LCE3D TLR4 C1orf216 PPP1R13L MCAM PDLIM3 JMJD1C OR10J1 DLGAP5 GNG4 EFNB2 LBR VPS37A MBD1 RFC3 B3GNT6 PPP2R1B YBX3 CEP70 FAM89B TWF2 BHMT ABCG2 ENPP1 ITGA2B NCK1 THTPA ATOSA GJB1 CCDC85B CDC25A DROSHA CFAP410 CLDN17 GREM2 LSM7 KRT1 RBM27 ZNF560 FUT6 TIGIT RFC1 RAB31 BTBD2 ICE1 ADISSP SMAD3 KIF2A TBATA RP2 TMBIM1 ISCA2 SH2D1B NAGA CBX3 C18orf32 KLHL22 KRT25 SLC19A2 ID3 ZNF146 P4HB SLX4IP ATM LALBA RBM4B GPR62 GP5 FN1 PASD1 ARID1A PTPRU B3GALT6 RNF11 FGD1 AKTIP TNFRSF13C ZNF160 SNRPD1 HLF RPUSD1 DUOXA1 BCAT1 CCDC185 HMGCR TM9SF3 CCND2 TRIB2 PABPN1 MRC2 UTS2R JRK PI4KA TBR1 SEMG2 ITGA7 PIK3AP1 SRSF7 CLOCK PLK4 ZNF148 GOLGB1 SOX12 PURA MEI1 LTN1 SPX MTMR1 DPY19L1 GOLM2 CDK17 GRIPAP1 CXCL8 WDR25 MLXIPL IFNAR1 SLITRK1 ALX1 EFCAB7 RAB4B KLHDC7A C6orf136 SPDEF ZNF117 DCAF1 EDN3 SLC66A3 SLC43A1 PSME3 SH2D3A KPNA5 SERPINA1 MAPKAPK2 GPR173 ESRRA LEAP2 CRACD THAP2 CYP4F8 COL6A2 GSPT1 DLX4 RRP1B SENP1 PROX1 KRT34 SNX5 SSRP1 SOX1 ZNF581 CHRNG RBM8A COL5A2 SDCBP ANKMY2 NCOA7 KAT2A CHD4 HPR CEL HHLA1 H2AP POLE CABP2 DNAAF10 RIMKLB SRRT HPN TCF12 TRAM2 ZKSCAN1 HPF1 PAX5 CXCR5 MYH3 ITGAL LIMD2 GAS2L2 SYN2 MPO RPS24 PSCA PTDSS2 COL28A1 FIGNL1 GBE1 TRNAU1AP MPIG6B POLR1B CLEC10A SQSTM1 DLG2 CNMD C4orf46 MED7 TTC3 ZNF770 LRRC32 ANXA2R ASTN1 KCND3 VRTN TRIT1 WAPL JCAD EFEMP2 DNAJC4 SPINK4 PDCD1 PGC APCS TP53BP1 ACAA1 IL4R XKR4 FAAP100 DRD2 MAN2C1 RAVER1 BSND MISP TSPAN5 VN1R3 C6orf89 HOXA9 POU3F2 MRPL34 ZNF236 CTAG2 TREX2 PLA2G2F ZNF530 ZNF343 RHBDD3 DNAJB6 SCTR HOXC10 LTBP3 DCST2 SHC2 PDGFA ITGA11 LATS1 NIF3L1 CDIP1 CNNM3 PCSK4 PPOX CD93 MTDH CCNT2 CTF1 KLK13 RABGEF1 PDIA6 TULP1 ZBED3 HTR3A DNASE1 WRAP53 KCNH4 ZNF132 SLC35D4 UGT2B28 VASN TSHZ1 CDK7 ALOX5 CYP2J2 VRK3 KCTD3 EIF1 CCL16 MAPKBP1 CDK5R1 KCTD17 GZMM ZNF507 CDK13 ASAP2 RBM5 FAM107B ITPKB DST RXYLT1 ZNF763 HNRNPC THRA HES1 ZNF25 TSC1 ARL2BP HTT TANC2 ODR4 ZZEF1 PRSS16 TRIO RANBP6 ZNF567 ZNF568 LACTB2 KCNN3 DAZAP1 UCKL1 CSF3 POLR2I FBXL6 VENTX ERC2 SCAPER ZNF805 TFF2 CYP3A43 MGRN1 BRWD1 AANAT IER5 TTLL12 NAP1L3 SH3BP4 PELP1 CSF1R POMT2 CDKN2AIP BICRA RPL30 STXBP6 RAB1A TPRG1L WNT6 ABCB1 CFTR PTPN1 MYOM3 RDH13 SLC7A7 GNG12 E2F4 LEMD3 TTC4 ZSCAN21 APBA3 GRK1 CFB C6orf15 LEMD2 RELB ZNF423 BIK SMC3 ZSCAN9 PRPF6 ZAN PURG ARL3 ZNF627 LMTK2 ACSS3 TDRD7 CD3G ZNF514 THADA KRABD5 TMED4 MRNIP HES6 ZNF254 CFP RHAG CHAC2 ZNHIT3 GLCCI1 HAUS1 TREM1 NXF1 RINT1 GPSM2 S100G CCN4 AGMAT TDRKH POLR2C RNF112 CCDC70 CASC3 PCBP4 PPM1E CST1 HNRNPD NUDT9 ZNF445 CRYGC TTPAL PER3 SIPA1L1 GJA3 ATP10D LRCH4 TLR9 SLC26A2 NUBP1 PIK3C3 ABHD13 CD244 RC3H1 KCNMB2 SFXN3 PPIP5K2 CBX2 ZHX1 CNOT1 DUSP18 TERT NPEPL1 RUFY3 MAT1A ZNF250 KIAA1549 SETBP1 CREB5 CTSW ZNF510 HBZ NAE1 ZKSCAN5 TLN1 LENG8 ZNF532 TCEA3 PMM2 PRPS1L1 ENTPD1 HNRNPH3 RAB3C ALDOB NPAT KLHL11 HEYL OBSCN INSL5 TIA1 CASP8AP2 SLC5A5 GPR161 CBL ZNF91 TMEM214 ZNF57 NLRP2 FMR1 POU1F1 TACSTD2 KRAS PID1 CENPF PCNA SH3GLB2 OR5H1 DNLZ SERPINA4 ZNF264 MLLT1 KCNS1 NXNL1 BEND5 ERC1 BPTF COX16 TTI1 SLC12A6 USP42 ZNF2 HOXA1 GSDMB ASB7 OSBPL11 RAP1B PGK1 LRTOMT RAPGEF2 FSD1 C2orf68 HCRTR1 EPHB4 NECAP2 PCDH15 ZBTB6 TEX30 SMCHD1 NOM1 TULP3 BBOX1 MYH14 KCNK7 MCUB STX18 BTAF1 B3GAT1 STK33 AQP1 HIC2 CRYBG3 COL4A1 DKKL1 SLFNL1 POU3F1 ZNF703 TTC22 LBX1 LZTR1 ZNF354A SOX11 DCTN5 STAG2 FOXO4 NME1 MESP2 NAA35 JARID2 PXYLP1 FSCN2 IRAG2 EHMT1 ARHGEF26 NHERF4 PSG9 SHISA2 CD4 TMEM33 QRICH2 LILRA5 GPR45 VASP EIF4EBP1 LILRB1 LCN1 TBCCD1 KLHL30 CSRNP2 ZNF618 SH2B3 ZC3H12A LRTM1 TP73 TMEM115 EPB41L3 SLC38A4 ZNF676 AHCYL2 UIMC1 ABCD2 PROKR2 KLK3 MC2R PRPS1 JPT1 DDR1 CRHR1 CDH7 TUBA1C ZCCHC8 EEF1A2 MSL2 TMEM158 XRN1 TCP11L1 DNASE1L3 APOBEC3F PATL2 TAF5L MEF2B GNRH2 PRPF18 GJA8 NF1 KLF6 SLC16A1 HABP4 MKS1 EEF1A1 RUNX2 CPA4 PPP4R3B GOSR1 MUC3B ARHGAP35 NR1I2 HAND1 GFRA2 ATP2B1 KIF5B DUOX2 GKN1 ZNF429 PON1 POLD3 NR5A1 MED12 ZNF547 SMAD9 TTC38 FKBP6 EGR3 CUBN CFL1 ZNF280B GAPT PTGER4 SNTB2 POU2F1 LMAN2 DYNC2I1 KDSR NFKBIL1 WDR19 ZNF823 NFIC SERPINA7 VIRMA SETD4 ZNF529 TIMM44 TENT5C NTN5 GLIPR1 TUBGCP2 TRABD KRTAP8-1 TADA3 ZNF708 NFKBIZ CDKN2D NFYC LY9 DEFA6 ERRFI1 NLGN2 OPTN POLL PLAAT1 MYBPC2 CDC42EP5 DND1 GAPDH STXBP4 SPHK2 NXPH1 USP20 SPRY2 MLH1 PLA2G4F ZFP36L1 KRT86 KLHDC3 TAF1A ZNF555 STARD3 OPRM1 ELAVL1 TAF12 IFT52 ENPEP GPR107 APC2 ELOVL4 CSDE1 MMP14 PTGER1 RPGRIP1L MIER3 MATR3 ZNF195 RNASE4 ZNHIT2 ZSCAN2 PRDX4

Column: 41419_2023_5788_MOESM3_ESM.txt--Unnamed_117
Caption: on five independent GBM expression datasets for all the human TFs [33] (Supplementary Table **S2**)  Supplementary Table S2
Genes (854): ZCCHC2 PTCH2 RSPH6A KIN FBLN7 BCKDHB KDM5B ADNP CELA3A ZNF337 C2orf69 GTF2IRD1 MAP4K1 MBD2 FOXN2 CFTR RMND5A ROBO2 NOVA1 TTC3 OR10K2 GFRA2 WEE1 SLC16A2 HOXB5 CCDC13 DNASE1 RBM42 PYCARD NRL SCARF2 PTP4A2 ZNF43 NRM KRTAP4-1 ZNF148 MAST3 KIFC3 NIPSNAP3B CKM ETAA1 EHBP1L1 EVA1A THUMPD1 NCOA3 MYF6 PHB2 OR5I1 IL17RC LHX1 ITM2A MTRFR MYCBP2 CSF1R ITGB2 MORC2 PTX3 PRX NUP54 MXD1 ATP5IF1 MTMR1 ALMS1 LYPD3 TRIM31 CDON RPP30 PANX3 FRAT1 KLF17 KRT25 GTF3C2 PHACTR4 CBLN2 RTP3 ZG16 ARHGAP45 ZNF480 ZNF567 SCLY MLXIPL CEBPE ARFIP2 BUD13 KMT5B NXPH1 PSENEN PI4K2A ANKS6 ZNF589 SIM2 BIVM MUTYH ADGRF5 ZNF227 CDC37 RLF FAM163A TEKT5 TIA1 TSC22D4 BMP3 ZBTB32 NREP UBA1 UBE2D1 VGLL1 S100A11 XKR8 CYTIP ADCY10 SNAPC1 KIF15 RAPGEF6 HSDL2 PSIP1 CEACAM3 GALM FAM221A TNC ADARB2 CELA2B RALY FOXG1 LCT TNPO2 PXDNL SUN1 PTPRCAP SPATA13 ZNF286A GLRA2 PECAM1 SPATS1 ELAVL4 CLIC2 TPM4 KCNA7 LPGAT1 PALB2 CAST CHRNB4 TXNDC17 TMEM38A DPT MTF2 RNF41 KHDRBS3 ZNF627 CNTN1 TEX30 VPS4A SMARCA4 XPO7 PIKFYVE PGRMC1 ATP6V1G2 LYN FBXO24 CCDC137 TBC1D31 CASKIN2 SNAPC5 HMX1 CASP10 RAB3IP CAMK2B ATP6V1E1 SLC25A27 ABCC2 FBXL2 CETN3 CHD1L CCDC61 NR4A1 NPDC1 METTL9 ARSF CDK13 SMAD1 PELP1 COL11A2 PLA2G2D MITD1 NSD3 PUS1 OR1A2 PDCL FOXC1 ZNF805 CSTA RORA NUDT16L1 CREB3L1 CDH16 TMEM154 DCP2 SLC19A2 RHAG RHBDD3 SYK SNRPF CRHR2 MAN1C1 YPEL1 RAC1 DNAH3 MRC2 ZNF141 GRIN1 CTSH FOXP4 SKA2 MAN2C1 MMP11 PKNOX2 TNS1 ENTR1 SLC16A9 EPHA3 LRP10 CACNA1E PFDN2 EIF2AK2 KCNMB1 CPEB4 MRM3 SPRY2 DNHD1 VAX2 KCNE1 GNB1L GGH CARS2 ZBTB3 DHX30 COL1A1 FKBP14 KPNA6 RHOJ NLRP7 PI4KB ZBTB39 ZC4H2 HADH PLOD2 PIAS1 PPM1D THADA SETD4 HECTD2 THOC2 C8B PLS1 H2AX ZNF615 DOK4 DDIT4L TNFRSF19 TTC28 SLC35D3 RNF24 MTSS1 SLC22A15 AUP1 TWSG1 ID4 SNW1 ITGB8 VSTM2A ALDH16A1 KLF4 PNMA3 EPS15 NEK1 CDC14A ST8SIA3 CEP135 ADAMTS10 RNASE3 SET KCTD15 ART3 ZBTB7A POLR2J ZNF358 FBXL20 USH1C BBC3 LHX3 FXYD5 NEK10 ZNF253 RHPN1 SPIB HTR1A B4GALNT3 MTF1 HOXC13 ERP29 PRMT6 SERPINB13 CEP350 SLC2A13 NALF2 ZBTB5 RGL4 COL4A2 ZNF558 POU3F2 TRAK1 ZMYM2 RUNX1T1 CDHR5 POU6F1 AXIN1 ZNF175 HES6 SART3 SPOPL ACOX3 CSF3R SPDEF MSRB3 SACK1C RNF169 SOX8 SLC44A4 RPS6KA6 SMAD9 RNF4 ADPRH UCKL1 IMPA2 MYO9A SEC61A1 ENPP1 PKD2 NXT1 TMEM217 MTSS2 TGOLN2 ZNF763 FNTA CEP55 RSF1 SRMS ERI3 MIER3 ZNF195 RALGPS1 ANKRD2 ITPKB MGAT1 FNDC3A GARRE1 RPL23 MPP3 ZNF559 CLCN7 MED6 USP33 LZTFL1 SCP2 UPK2 IER5 ARPC1B CCIN ZNF302 HHLA1 YBX1 NCOA6 DCTN4 JSRP1 UBTD1 CSTF3 CFAP410 ZBTB44 KLRK1 TBX3 ZNF550 RHOT1 POLR3F M1AP DSC1 NLE1 C11orf42 DMBX1 SLC35B1 KCNIP4 CFAP95 PPDPF SCAMP2 PDE3B GALNT4 RC3H1 NCOR2 APOA1 KRT24 FGFR2 NFU1 CLDN7 TRRAP SERPINB6 WNT6 EIF3D FAM193A CCL21 SAC3D1 GCLM HIC1 EIF4ENIF1 CRY2 POGK TANK POLR2B SAP130 ZNF202 TFAP4 CD4 ZNF570 CLDN3 RCL1 TRPC1 PRMT7 MPL ANKFN1 SHCBP1L PKNOX1 GPSM3 METTL4 CASP2 MRPL12 IKZF2 SOX4 ANXA3 THAP12 AVP B3GNT4 BCL3 C2orf68 HSPA14 DND1 CP MISP DOT1L TMEM144 DAPK1 GRM5 PDS5A MCUB RANBP17 FOXP1 INA GNL3L GMPR MSL1 NFATC3 ZNF275 GRM4 ORC2 POLG TFAP2A VSTM2L FAM186A MARF1 REXO2 CENPQ RUVBL2 ITGA2B HDGFL3 PDE4C RO60 TACC2 TTI1 GCKR DRD5 HCN3 NR0B2 FOXN3 ZNFX1 RAB6A LECT2 ADAM32 SLC3A2 CLPX FNBP1L FHIP2B KIAA1549 BRSK2 CNR1 PIGH CNOT3 GAB1 CLEC16A GPR78 DOK6 YTHDF3 STK25 MAMLD1 ABCB5 USP21 CXCR5 ZNF662 E2F7 TRAF6 TAB1 DOHH VIL1 ADGRF1 ANGPT1 SENP6 DUSP21 CBL ZIC2 ARHGAP35 SIAH1 PRSS36 CLK1 KRT7 ZFPM1 GLDC PIGT MNT PPP3CA EIF3H C19orf44 LENG9 ZNF517 CBX2 HYAL1 ALYREF CRIPT ZNF692 MAP2 HOXC8 ACSF3 ALG13 STAP1 RHOBTB3 RFTN2 CCL27 GMEB1 STK17A CYB5R5 DRAP1 PAQR3 ZSWIM8 CCNP SERPINA3 NACC1 PFAS QRICH1 UPK1A OR2C1 LCN1 HJURP PLA2G6 STRA6 COLGALT1 TLX2 UBE2Z PKD1 ZNF682 ZNF573 SF3B2 CHERP ZNF20 AMN FAM120C POPDC3 HADHA FCRL2 ZNF404 RBM7 COL19A1 ZBTB7B RALGAPB DPYSL2 BMP10 DUSP28 SBK1 TESPA1 B3GNT6 TLR7 OTUD7A VPS13C CMTM7 NPAS3 PROSER1 CSF2 UPK3B NBPF3 IFNW1 ARL13B TRIP6 EZH2 CYP2U1 SLC10A1 VANGL2 GYPA HNRNPH2 TMEM184A ZNF700 AEN ZNF142 RCC1 PLPPR4 HEYL EBI3 PRKRIP1 ZFP37 DEK FOXO4 ARID4B CTSZ EGFR ARHGEF1 KCNN3 ELMO1 LTA FEM1C EPC2 LRP4 APLF FLOT2 AVL9 ZNF470 ZDHHC8 CDC34 PAX5 TARP HPCA FABP1 TNK2 GPC1 KIAA1328 CHAT ETV2 RSBN1 SRSF10 ZNF675 ITGA7 ZNF134 PIK3R1 C3AR1 GUCA2A LIME1 NVL CNRIP1 IL13RA1 EPN3 ZNF200 DAAM2 ZBTB43 PPIP5K2 SNTB2 CARNS1 NOL8 WDR6 GPN1 UTY GNL1 MEGF8 COA5 HRK LEAP2 MGA TMEM186 PRAP1 KDR PLG VPS13B RFX5 NMI CARD14 PGLS FASLG CEBPA H3C8 STAB1 EPS15L1 BBLN PRSS21 OR2H2 C1orf162 NFIX COL26A1 LRTM1 ZNF366 ATP7B RFX3 SLC12A3 PLA2G10 S100A4 ZNF23 BTG3 NLGN1 ZNF260 RIPPLY2 CSMD3 AMDHD2 ALPK1 DTNB CRYM GPR15LG NLRP13 RAB35 ZNF808 CCT2 XDH HNF4A ZSCAN26 ADORA2A TMEM38B CT55 HASPIN CHRM1 IDNK DMBT1 SLC45A1 PPIC MNMIP1 ZNF431 LAP3 RASSF2 SLC5A8 GTF2F2 DLEC1 MAZ DCP1A SCN4A KIFBP DHX34 ASF1A HAMP CCT5 ZNF22 SHOX2 HBB HFE PLEC SLC4A2 ARIH1 GP9 ALCAM DNAJC18 KIF2A SCARA3 AGFG2 ZNF614 SLC25A43 MMP17 DUOX1 ASH1L CEP85 KDM4A ZNHIT6 PACS2 NAP1L1 NCS1 STAG1 NXNL1 UBA5 DBF4 VN1R1 PLEKHN1 KCND3 CFAP46 PANK3 MAST2 HYDIN TMPO ZBTB20 GPD1L TMT1B IKZF4 NUP133 KHDRBS2 VIPAS39 CELF1 ABRAXAS2 TAF9B ZNF594 HTT CEP76 FRA10AC1 DNAJB11 ZNF628 TAAR5 TEX13B RFC1 SNX5 ING2 XPC MTMR11 IBTK TMEM47 RAB29 WFDC12 C3orf18 DSTYK ARNT AHCY CPT1A AP2S1 ZFYVE16 AGRP CD5 ZFHX2 ZNF599 KCNQ4 SLC2A2 KCNH4 ZNF787 CERT1 RXRA TRIM7 DYNC1I1 CCR2 RANBP3 LSM7 BRD8 CDKL2 PITX3 RBM17 GPX7 ZMPSTE24 ZNF397 ZNF782 ST14 STAM2 CAMP MRPL41 TINCR ZNF711 INSL3 ZNF334 ANGPT2 ERLIN1 TMOD4 HIPK1 PAK3 BMAL1 EID1 DCAF16 STAG2 FSHR SAMSN1 TMEM161A PDXDC1 KPNA1 PALLD LIPT1

Column: 41419_2023_5788_MOESM3_ESM.txt--Unnamed_118
Caption: on five independent GBM expression datasets for all the human TFs [33] (Supplementary Table **S2**)  Supplementary Table S2
Genes (844): LGALS14 ZXDB ZNF708 RWDD2A ZNF273 ARAF SNRPC DSG3 KBTBD11 GPRC5A GPRC5D SRGAP2 KRT31 ZBTB43 DSCAML1 TTI1 COL5A2 N4BP2 MAP2 ZNF136 ZNF558 SOX4 EIF4G1 ZNF25 ZNF32 KCNN4 IGF2BP1 CPAP MESP2 SPIB ZNF142 CLCN6 C1orf116 LARP4B PKD1 CTNNB1 PCGF2 MR1 WDR83OS MBNL1 GNGT1 ROCK1 PPM1G M1AP CTNNBIP1 CHRM4 TNFRSF10B PLXNA3 TREM1 ECHDC2 SVOP GUSB ZFYVE26 BAX FBLN2 KMT5C BYSL NFAT5 DNASE1L2 PURG CLEC10A CHD1 APLNR MTPAP CYP2U1 KAT8 TRAPPC4 TMEFF2 TMEM71 TRMT9B SMC6 PPFIA1 SLC2A5 SOX18 C6orf163 BTBD3 AKR1A1 KIF1C NCKAP5 PIF1 ENTREP3 ITPRID2 BMAL1 TLX1 PLA2G3 POGLUT3 LMAN1L EXO1 IFT57 RHOT2 SAMD10 TFF2 SLC17A2 C20orf141 ZNF507 KIF15 GALNT15 IFNAR1 YPEL4 MS4A5 EPHB4 RBM34 NAIF1 CCDC9 MAGI1 ZNF710 ZSCAN22 SCUBE3 ZNF77 GFER SCAF11 MORC4 SBK1 ELF4 ANAPC15 CPEB1 SRC DIPK2A KCTD3 RCHY1 XPO1 AKAP10 EMP3 GPATCH1 HTR3A F13A1 FLOT1 TRNAU1AP RGS6 CHRD ZNF23 GPSM2 UBL3 FAAP100 RXRB SPATA3 UBOX5 SPI1 DCTN1 ACTL7A HR ZEB2 PRUNE1 UBAP2L RC3H1 SLC25A53 EVPL PMP22 PPIL2 STS KCNH4 TNPO1 C1orf35 CST3 ADAMTS15 CHST4 TIMM44 FEV KREMEN2 GHSR PYHIN1 SCARF2 EVI2A EPHA5 GTF3C1 ADAMTSL1 CFAP46 ANKZF1 SLC35C1 EPHA8 HOXD3 SRBD1 ZNF468 KLHL17 RHBDL1 ZNF629 TTYH1 CCDC66 ZNF446 LSM14B FGFR4 GAPT TBXAS1 ZNF383 KIAA0586 KIAA1958 PRKCZ ZHX3 THAP1 RUSC2 ZFP90 AP1B1 HNRNPUL2 CDH8 ABCB9 TMEM222 DSC1 ZNF574 CNIH4 GNG12 MTF2 POLA1 SCNN1G GJA3 NOTUM SAFB2 MXI1 DDIAS HNRNPU DCHS1 ELMO1 ARF4 ZNF549 LAMA2 RBBP8 SCRT1 RBP3 MSX2 BICRAL ZNF180 NGDN SFTPC AHSP STX12 PDIA5 KDM4C RARG ZNF134 MYBL2 MAPK8IP3 ICE1 CPT1C GALNT13 PRPF39 HEY1 CNOT6 PRRX2 SPIN1 CXCR6 MOB3A PPAN MAP3K4 CEBPE SPRY2 IL3RA ZFP3 LAMTOR3 KLK13 KLF12 HIC2 CKB SCRIB TPP1 CNGB1 CHRNB1 NLRP8 PXK RAP2B ZNF439 CFLAR CRTC2 CRTAC1 C22orf31 ADRA1B DHX36 ZNF677 KRIT1 SPRED2 ZNF607 CDC5L GPR135 PICK1 SUSD5 SH3BP2 NUDT15 ZNF770 POLR2E UBXN2A CEL DRD5 COX10 CNOT12 SCP2 S100PBP SLC18B1 UBXN10 CTDP1 PSPN DNAJB2 USHBP1 DR1 TBCCD1 LECT2 ASF1B AP1S1 ZNF546 CCNC ZNF620 ZMYM6 NOVA2 NT5C ATF6B MAT1A SERPINB5 USP9X TINCR USP31 IL15 BSPRY SPPL2A ZEB1 EIF5B APOA4 ATP5PB KMT2A ZNF418 NADSYN1 B4GALT1 KRT83 HIP1 UTP23 BORCS6 VSTM2A NPRL3 MIA2 GSK3B OLIG1 KAT6B RFC1 ZBTB4 ZBTB33 JAML VSIG4 ZNF267 MLC1 ODF4 TSKS RBM7 VARS1 RABEPK PLD1 ATP9A TOPORS FOXG1 ZDHHC12 MS4A2 MMP1 NUP133 PARP12 PTMA SNAPC4 GNE ZNF555 SULT2A1 SUN1 MYOG MCM10 TSPAN32 NRTN COMP PRRC2C NADK MTHFR RRN3 GYPB PCMTD2 TMED2 PDE2A HNRNPH2 PTK6 RBBP6 VSIR DRD3 SRP54 EDDM3A DNASE1 APBA2 PBX1 DNAJC25 DDR1 ATP6V1G2 C1orf122 TBL3 MPL TSPAN5 ADAM8 DDX46 TCF12 BTN2A2 ASAP1 TARBP1 EEF2 ABL2 TSC2 PIH1D2 SCAMP4 BUB1B INTS2 PLAT CASR ZNF467 IL13RA1 HUNK MUL1 SCN10A CHIC1 EXOSC7 OR5M10 CD6 ZHX2 ZNF423 HID1 EEF2K ICAM4 LAMC1 KCNN3 LAMA1 FAM171A1 CD72 B3GNT3 DNAH3 BPNT2 MAGEF1 GRM1 NUDCD1 PALM2AKAP2 PDCD2L ITGA5 ISG20 RARB SHARPIN RAD54L PPT2 ANAPC2 RBM39 POU4F2 COL6A3 TBC1D2 PON1 IMMT AMZ1 DCHS2 TBX21 RUNX2 TPBG TNKS SH2D3A DUX1 GRB14 CCT2 ENPP4 B4GALNT3 ISLR2 RIMKLB FADS1 DARS1 ARHGAP26 LIMS1 E2F2 CEACAM4 KLK10 TRPV6 JMJD1C SHISA4 PAF1 USF2 PPWD1 NET1 ALPL MFHAS1 NF1 CRIPT ZNF197 FOXI1 MTURN GPR65 IL19 OR10W1 TSPAN7 SCN11A MS4A12 NLGN3 GANAB FMR1 YAP1 FCER2 ITM2A ALDH5A1 VPS54 MRO C18orf54 CDSN ZSWIM5 WASF2 SEMA6A SCAF4 RAD1 SPINK5 PFKFB4 MSL1 BUB3 MZT1 PKNOX1 TRPS1 PPEF2 NALF2 MAGEB2 H1-7 FMO4 PRP4K MAPT PTPN18 SLC44A4 NDC1 CEACAM1 SLC25A28 TSTD2 ARHGEF39 FAM110A TTC28 ENDOG CLIC1 RAB8A UTP14A CDC7 NR0B2 SEMA3B MST1R PPRC1 ZNF3 CSNK1D DZIP3 IKZF4 HDAC7 SMR3B NKX2-1 CADM3 TMED1 PTGES ORC5 ZNF706 TMEM259 VRK3 MIPOL1 EXOSC6 TCERG1 CCNA2 OSTC CSTF3 SLC7A1 SLC5A5 ARHGAP5 GALM SESN1 KIDINS220 ZNF398 PIANP NRIP1 FADS2 MEGF10 FANCE APOBEC3C EPS8 PTGER3 KCNJ15 MYCL HIPK2 ADISSP ST6GALNAC6 MED12 CTCF SLC44A2 UBR7 FAM110D PPP1CC MAPRE3 RNMT OGG1 GFI1 MMP11 ZNF283 ANAPC1 PRODH ITPRIP C10orf88 KCNC3 AMMECR1 GCFC2 TOR1AIP1 YTHDF1 SMAD4 TPK1 CLCNKB ZNF92 TLR2 RPGR MYOZ3 SCRN3 TCIRG1 WDFY3 ZNF112 CAMP KIFC3 ANLN TSSK2 KIAA1549 CTSF GAB3 FBXO46 SOBP HMGN5 NMT2 PURA ERN2 GARRE1 ELMO2 PNRC1 ZNF559 SLC6A3 ABCC1 NMNAT1 IDUA MAP2K7 ITPRIPL2 CLASP2 HCN4 ANXA4 IPO7 ZBTB7A KNTC1 LSM14A CNTN6 ZNF638 TEC GDAP1L1 ZNF428 PRPF40B IKZF5 MYCN NEUROG2 CCHCR1 LGALS1 CBLN2 STEAP3 DUOX1 MBD5 CYP3A5 TMEM51 HHLA1 RSPH6A FBXW2 TSNARE1 NFIX ZNF16 PRDX5 OSGIN2 KIAA0408 CAMKV PDE8B TLR6 TTC21B FAM216B BMP10 KCNQ4 TUBGCP3 CARD8 EPHA1 OR2J3 ZNF45 GSG1 LRTM1 RGR CCKAR ABCC2 NSL1 PML SLC47A2 STAT6 GTF3C2 CPNE7 AQP4 ZNF621 HPX ART1 ZNF384 WDR49 PARP6 IL36A CDC37 FMN2 SUCLG2 SPN ZNF205 CRISP2 NOCT SLCO1B3 NFYB ZIC5 SMIM43 PLSCR1 CNR1 PRRC2B VGLL1 RICTOR HTT ARNT2 MTA2 MYB PRKDC ZC3H14 VANGL2 CCT8 BBS4 DPT ZNF33B SUPT6H ASNSD1 SLITRK1 LAD1 NARS2 ZNF529 CPT1A GASK1B NRL CST6 SCUBE1 PTPN7 LARP4 DRP2 RSL1D1 ZNF488 MPST KMT2C PRKCD LNX1 RTRAF SMCHD1 COL2A1 HKDC1 MALSU1 UBTF MIMS1 ARPC4 KCNE4 ZSCAN5A LBR DYRK1B ALMS1 NREP CHTF18 SLC27A4 FOXN4 SLC25A1 DROSHA ECSIT OCIAD2 YTHDF3 SLC33A2 TBXT CFAP410 DDO TIA1 ARHGEF16 PHLDA1 LIX1L ATP6V0A1 CMTM4 ZFAND3 DBR1 CBLN1 NUDT3 MEIS2 TSPO2 EPHX1 TTC7B REG1A CLDN4 BMP2 SLC19A1 GJC2 H3C11 PHLDA2 USP51 PIK3R3 PCDH8 STIL MOSPD1 COXFA4 SRD5A1 RPL3L RPL39 ZNF444 YEATS2 CELSR2 FHIP2B AP2A1 CACYBP SETD2 APOA2 CFAP61 PDLIM3 GGNBP2 RCE1 ZFR GLOD4 PRRX1 GALR3 RNF39 PI15 HSPA5 RANBP10 TULP4 CELA3B LST1 FOXO4 LHX5 PCDHA3 GLMP KLHDC10 CRTAP BRD7 LIFR CILP2 PRIMA1 SLC31A2 ZNF526 CNN1 EFNB3 HMGB1 ZNF789 ESPNL CAD BRINP3 SEC63 KRTAP5-1 PFKFB3 ZNF469 ZFHX4 HERPUD1 HTATSF1 HRG RIPK2 GTSE1 ZNF189

Column: 41419_2023_5788_MOESM3_ESM.txt--Unnamed_119
Caption: on five independent GBM expression datasets for all the human TFs [33] (Supplementary Table **S2**)  Supplementary Table S2
Genes (847): PPP1R9A STIP1 PCBP2 HPX CXorf38 CD46 HIP1 GPR162 KPNB1 PPP1R14D DSEL ETNK2 ZNF417 CST4 PPM1A ACTL6B BPIFA3 FSCN1 TXNIP HERPUD2 UBA2 SCYL3 SYNPR EPN2 ZCCHC24 FAM222A CEACAM21 CMA1 PGK1 DGKZ MTHFR TMEM106B ZNF568 TAX1BP3 SMARCD3 OPA1 EPB41L5 KLK4 CSF1 PLA2G4B VAMP8 MST1R PRSS50 SBF1 CASKIN2 EVC2 DTL ZNF260 APCDD1L TMEM106A GIP PEPD SLC22A7 SDC4 KCNC2 PLCL2 PARP6 CCL8 OR1D2 ZKSCAN5 DIRAS1 RGS19 CREB5 GPC1 DRC3 GSE1 EPHB3 MEX3A CD79A SLC6A8 NOCT MTX3 MAD2L1BP FAM20A RARA RHOQ CCR1 DSCC1 NTN5 NFIA LEPROTL1 SLC10A1 PRKCZ SLC13A2 LSS OGFR MLN SLITRK2 ZNF709 ZNF622 SFTPA2 AKAP4 TFAM FAM171A2 ZNF660 GSTK1 PGAP1 MKLN1 PPID ZNF585A LMAN2 ZNF467 ERLIN1 GCN1 RPS6KA5 TMEM126B CAMK2G MTERF2 PFDN4 HABP2 ATP2B1 RBL2 SP1 KLHDC3 SLC35F3 NR0B1 ZMYM1 TP53TG5 BRWD1 RPP14 GOT1L1 WSCD1 ZNF763 ZMIZ1 TSC1 TSPYL2 TYK2 SH3YL1 TJP3 MELK TPCN1 S100A5 SOX12 RASL11B PRRT1 PLIN4 DUSP10 GIPR SOX14 ZNF212 DOK4 CMTM3 OSMR MAT1A WASHC4 ZNF441 ZNF688 CA11 PGBD1 SFTPB C1orf159 ABCG5 SYNGR2 TMEM95 TRA2A CENPC OSBP SUGP2 RFX3 POU4F2 EPS8L3 CRYBB3 RFX7 KDELR2 TBP CMTM4 STRADA SWAP70 MPL INHBE ZNF148 NKAIN1 ANKRD24 ASMT NPAT SLC38A6 SLC29A1 ZNF93 MRPL3 MRPS27 TEKT5 SH3BGRL LHX5 MBNL1 SF1 ZNF202 PIGA TBC1D22B ZDHHC4 SLC6A18 RNF5 H3C11 NT5E RBPMS LAMC1 ZDHHC11 XAF1 PNLIPRP2 FICD HRC PPP1R8 PDZD8 FLRT1 GDPD1 BRF1 KCNK7 BCL7C DIPK1B HNRNPUL1 JAM2 ADRA1D IL17RC KLK13 BPNT2 ACRV1 DOT1L RGPD4 UST ZNF85 OR1D4 SORBS3 CNNM2 HSPA12B SARM1 TUBGCP5 LRRC49 POGZ SPATA33 ANXA1 H1-7 TEX38 GBE1 SIX3 ADISSP BTNL3 ZNF248 INS ITGB5 OR10J1 SNX9 SLCO2B1 LBH PODXL COL19A1 HPGD TMEM131L THOC2 KRT7 ELP1 KCTD14 CNNM3 DKC1 TOMM20 FMR1 CALY LTB VPS37C OGDH ANOS1 LARP1 NDST4 ZXDC SPATA17 GGH RAF1 CD96 TMEM59L KLHL27 LHX1 SSRP1 SLC6A4 CFP TCF7L1 CEP250 DUSP21 SIGMAR1 BANP TFPI LAD1 ZNF354A SERPINB13 MAST1 GZMH ADAM10 MYCL NGEF SF3B3 MARK4 GPATCH1 MEX3D ZNF300 KCTD2 MMP7 MXI1 NAT8 ZNF768 GIPC3 S1PR4 ZNF143 XAB2 SCN8A GGA3 MFN1 SOX11 ADD1 SCAMP1 GSPT2 H2AC15 UNC5C ADAMTS12 SNW1 HNRNPA1 CRABP1 ZCCHC10 RNF216 RAB11B PPM1M NDC80 FRY PRKD3 BARD1 RBM12B MDGA2 TMEM45B NMRK2 MED6 SACK1E AKR7A3 POLG PLEC FUS MIA MUC3A PSEN2 CDKN1C CYP2A7 PROP1 MUC5B RFPL3 NPFF STEAP3 LAYN GSTA4 TINCR AATF LATS2 CCL1 OR6V1 FGF9 SASS6 FASTKD2 NEDD1 HOOK2 RNASEH2A EID2B PTPRCAP ATF7 NDST3 NUCKS1 WDFY1 CIC SCAP PDZD7 CRLS1 F8 CHIC2 HSPB8 DMWD CPAP DHX15 SLC30A5 KCNQ4 MAML1 AKT1 RETNLB TUT1 EPB42 STK11 KIF2A ZNF133 PIK3C2A ADGRL2 ARHGEF6 MMP26 ZNF558 LMAN1 STOX2 PPIL6 TADA3 SGTA GSTCD MBD1 LTB4R2 MRPS18A HIGD2A SP8 RYBP STAG1 SVOP CBL IHO1 NOAZFP SETD3 PHLPP1 ZC4H2 OXA1L TIMELESS OR7A10 WDR44 TM7SF3 BPIFA1 MEAF6 TSHR FLYWCH2 C1orf105 DCD LRBA GPR31 MEAK7 PBX1 TIA1 WHAMM DEFA4 IL1R1 SYNRG ZBTB45 MPHOSPH10 AMN1 RBM15 TRPV4 FNDC3B PPP1R15A DCSTAMP CD200R1 NTF3 BEST2 SPPL2A PPP1R12A PELI2 PLS1 PCCA FASTKD5 SAMD9L EVI2B ITGA2B DCUN1D4 NCBP2 LRFN5 DDX59 CASP2 ZIC5 TESPA1 GPRASP2 CPNE3 YIPF3 GABPB1 EAPP YES1 THBS1 KLHL26 ANKRD12 PYGL APOE ADAMTSL5 KRABD2 ITGB8 ACOX1 WDR3 FZD9 NOM1 AIRE HCFC1 TAF5L SH3GLB2 RPS6KA3 ERBB2 RLF GLS KATNBL1 SF3A2 ZMAT1 GGT5 KLF12 CADM3 ZNF700 BTNL2 ZNF398 TRIM17 EPHA3 FZR1 RBM19 PRR15L CTSD LPAR1 GATD3 CELF3 KCNMB4 ELOVL2 ARGLU1 TGM3 MAPT XPNPEP1 LY6G6D GZF1 E2F3 DUX1 USP19 SETD4 CUEDC1 FCN1 DUSP8 NOVA1 ARMCX1 VANGL2 HOXB5 SUV39H2 GNL2 DMTF1 DEDD GNRH2 CHPF2 CDKN2C LYPD2 ZNF623 CCNY MYOM3 VAV1 EIF3H RGS7BP ESRRB TACSTD2 CHAC2 NUP43 TTYH1 SLC22A2 ZNF512B METTL4 INPP5D NARS2 GP9 RASSF7 TULP3 SPX ACOX3 MFN2 ANGEL2 ZMYM2 CAV3 EIF3A NFXL1 ZFP1 RBBP5 SERPINB10 ATN1 UCP3 CYP27C1 RNF31 PERM1 ZSCAN22 INTS2 MATR3 NCDN ZNF577 RBM47 ANXA11 KLF15 NAA16 ZNF575 SLC25A42 B4GALNT3 VMA21 ELOA CEACAM3 SHANK2 RUNX2 PXMP4 DPF3 IFNW1 LDLRAP1 TMEM87B ZNF292 SEC14L4 DHX9 ZP1 SMARCD1 ZNF777 C2CD5 CD79B INTS13 RARRES2 LIMD2 OLFML2B CAV1 NPM2 CCAR1 MGST2 SH2D4B TEX13A HNF4A DIS3L TERT CTRL CCBE1 IPPK ZNF675 STXBP5 HNF1A TSSK3 ZNF639 SIX2 NFKBIL1 EWSR1 GPKOW DNAJC10 ZFPM1 TAF1D TOP2B GFI1 F2RL2 CPSF6 SUZ12 ZNF490 FAM13B SPINDOC PI4KA SCRT2 NSUN6 CPQ RND1 FAM89B ACTR8 COL17A1 KLK3 EZH2 EPS8 THSD7A CCNT2 HES2 ARHGAP45 PTH1R ARF6 LGALS12 INO80D TFEC MIXL1 CSNK1D ACIN1 PPP1R2C TXNDC12 NUDT11 CSTA HYCC2 SOX4 PLAAT4 SPP1 ZNF594 PPP4R1 ZNF546 EPHX1 SLC7A2 ECHDC3 E2F7 ZFYVE16 SALL2 PIGG ENTR1 ADM2 DIPK1C CCDC38 GTF3C1 NPBWR2 SMAD3 JAK3 HNRNPUL2 CTDSP1 PRRC2C HDHD3 PRX FAT2 ARMC12 CFAP410 HARS2 VEGFB DDA1 UHMK1 RAB39B GPAA1 GPHB5 KIF3A FAM234B NFX1 HOPX ABHD17B NUP210 HOMER3 PPP2R3C DLL1 SFR1 KRT4 ADGRV1 WWTR1 SNX8 KRT6C HOXA2 AKT3 PTPN23 ZNF592 TMEM123 THADA SON PTK2 ZFYVE1 LRFN4 KIF25 ZFP37 LHX3 PM20D2 PLAGL2 ZNF680 CTXN1 SMAD7 SENP5 ADM UCN3 KIF5B DCAF5 ZZZ3 CAMK4 NFKBIZ EPN3 CEP55 SAMD10 ZNF20 CNOT8 STRN MPP1 SMAP1 FGFR4 FAM114A1 RASGEF1C SIRT4 ALX4 FAAH CIDEB MUTYH TTC21B LY9 GRTP1 CLK2 DSG3 SMARCA5 DDX46 MCUB PARD6G GBF1 MN1 LMNTD1 HLA-DRB4 ZBTB34 PAQR9 EFS NEK6 MAL2 CEBPB ZNF816 SPTLC1 PDHA2 CRNN DNAJC28 AHI1 CA6 PRKDC GRAMD1A EPCIP HTR3A MYO18B IRF4 VSIG2 OSR1 WDFY3 CISH ARLN JOSD2 MRPS28 RTKN2 ZFP36 REG3A ARIH1 CAND2 OR2S2 ZNF343 PTGFR SPIN1 DEK CD53 COX6A2 SAFB2 CYB5A PIGC AFDN EIF3E COA7 CARD8 UPP1 CRHR2 HDAC2 CEP72 GSTZ1 MARK3 ZNF384 MSX1 TAF10 NOXA1 KLK5 GPHN CEBPE TMEM190 ANKRD16 GBP1 CNPY2 ZFP90 ZBP1 MUC3B ITGB3BP ZNF488 SETD2 GPLD1 WDR47 CLEC11A KLHDC8A XRN1 GAB1 IFNA14 DNAJC12 GAB4 TMEM147 ZFP30 SPEM2 PATJ CHMP1A SCO2 GNB2 UBE2F HSPB6 CEP112 TBX2 CR2

Column: 41419_2023_5788_MOESM3_ESM.txt--Unnamed_120
Caption: on five independent GBM expression datasets for all the human TFs [33] (Supplementary Table **S2**)  Supplementary Table S2
Genes (835): NKD1 PRDM11 SULT2A1 ZNF2 NSMCE2 PRKG1 HTATSF1 GBP1 CBX3 RBM15 CSF2 FAM32A HOXB3 KATNA1 CCDC85A EDN2 KCNG2 XRCC5 METAP2 PTGFRN ADAP2 LYST TNC ZNF607 ACAP1 PKNOX2 LTBP3 LGI3 EPHA1 TBX10 RHOD ITPKB ZNF565 DIDO1 P3H2 AP3D1 MUC5B RNF180 PLD3 NHLH1 EDEM3 S1PR4 ITFG2 C8A HMMR RPF1 HTR3B POLR2I ANXA5 MAP3K3 HUWE1 CBLN2 ADNP2 LEMD2 NOP56 ILF2 SLC43A3 TAF8 ZNF93 SNAPC1 GUCA2A WDR6 HCFC1R1 CARD14 EFCC1 TAF1C TP73 MAPRE3 CCNA2 ZNF100 SGO2 IL13 FUT6 FASLG TTC12 RNF40 SCRT1 ZNF263 DLL1 KCND3 CKAP5 CARD10 ABCB10 PDE7A FAIM2 TMEM92 SUPT3H RFWD3 OR10J1 ATRN RAB40A KLF1 PTDSS2 CLIC1 RFX5 APP MYO7B ZNF3 TNNT3 ZNF579 HDC RTN4RL2 FGF20 CCDC186 SRY ZKSCAN5 POLR3C THYN1 MED24 ICE2 POFUT2 EMP3 CNN3 BEX1 KAT6A HIVEP1 DPY19L2 CP KRT79 ZNF805 UBA2 ZNF14 HSPA2 NOXRED1 PHF21A GPC2 GLI1 NRL TYW2 STMP1 TADA2A SH3YL1 FGF13 NAP1L3 SPOCK3 GPATCH8 STAG2 HDX SLC25A17 KRT15 GPS1 FCER2 ZNF45 ETV5 LHFPL3 GTF2B EPO RIOX2 OOEP SMCHD1 SIN3B ALX4 RNF213 TWSG1 CCNB1 CRP CCR5 YPEL3 TMCC1 GRIK1 TMEM207 GRID1 RAB20 NCOA3 PDE4A ZNF280C GPR6 RAI1 ZNF518A PHETA1 PSCA PIAS3 MYBBP1A SLC24A5 ADAM8 KMT2A PELO CARD16 SLC6A5 ACADVL DUX1 MCUB TMEM220 DLGAP3 RABGAP1L GBF1 EIF1B SIRPA NPAP1 CEACAM3 AIRIM RUFY2 LY9 CCDC43 FAM76B OCIAD2 RHOT2 CSAD SLC29A1 CDC25A FHIP1B C6orf52 IKZF1 SIPA1L1 TOMM7 COG2 APOM BARX2 C6orf62 COL1A1 ANKRD17 SFSWAP AKAP8 TRIM33 FAM171B HOXB1 RAB23 DSCAML1 ASXL3 IGFALS MYT1 HK3 OLFM4 DNAL4 ALMS1 B3GNT6 B3GNT3 FAM111A GAL MSL2 LGALS2 SPP1 VN1R1 HSPB6 TNNC1 FHOD3 A2M UNK RELB RAB11FIP5 PREP ZSCAN32 FES CTSD CLCN5 OR2W1 PHRF1 MIER2 PTGDR SETD9 CLN5 PDZD4 ZNF793 MGAT4B ZNF223 CACTIN ISCA1 ANKRA2 CCT5 ZBTB33 TUBD1 TSLIG3A ZNF808 BLID RAD9A ZNF335 PTPN12 SPARC ZNF318 TEK SETD5 AGFG2 CTTNBP2 HJURP H3C8 FAM91A1 MPHOSPH9 PRUNE2 RBMS1 PHC2 PRMT8 MCCD1 KRT4 TEAD1 MYO1E ZBTB43 DNM2 SOWAHC PAFAH1B1 ITPRIPL1 EBF4 ACRV1 POLR3D ZBTB12 NUP54 RPP38 GRK3 MTRES1 SIX3 MTPAP EIF3E SMARCD1 PPP2R5C ARID1B CROT OBSL1 MOGAT3 CCDC85B NAB1 NEK1 ZNF554 KANSL2 RNF169 PHF20L1 LINS1 FTSJ3 ITIH1 HTR3A CLPTM1 TRAF5 DLG5 GEMIN4 TRPV2 SMR3B NUMA1 CSRNP1 RASAL1 GJC2 INHBC GM2A LIME1 PLAC9 SMARCC2 ARFGEF2 ITGB3 ZNF227 ZNF37A MAPRE1 TMEM40 CRCP IPO9 HOXB9 FAH TAPBP UBTD2 HOXC13 SLC28A2 DHX57 RPA4 LCE1D SEMA3B HAT1 PRAMEF12 DEPDC4 SOX12 POLE2 MRGPRX4 TPST2 EDIL3 PRKX SMARCB1 GDF15 RPL7A EVI5L ZNF816 NCBP2 GNG7 ANG AMOTL2 ALKBH1 MIEF1 PPIP5K2 GARRE1 ARHGEF16 DENND5A LIX1 INPPL1 NOTUM SQOR CEP135 TRMT2B RAB35 WNK1 LANCL1 PLXDC2 PDE8A SLC5A2 IRF6 ZSCAN25 KLHL7 WDTC1 ADRA1B CARM1 PDPN PPP4R2 LRIT1 CLDN14 CACFD1 PCDHB12 DNAJC10 SPAST E2F7 NDUFA3 RRN3 OR3A3 KCNC1 LIM2 ZFP64 SECISBP2 CDX2 SFXN4 MIF4GD SLA TMEM50A RNF19B SLC31A1 DAO IL13RA1 HHLA1 LIMS2 KHDC1 RNF39 CEP128 PNMA2 ATP2A3 FSTL3 CNBD2 AVPR2 ZNF107 ZNF787 TNFRSF4 ERP29 DRD4 TCF4 IQCK ARHGEF9 PPP2R5A ITLN2 ADGRG3 SPANXC SPMAP2 ZNF507 ZNF567 STAG1 MOB3A ZAP70 MAPKBP1 HCRT AGO3 CNKSR1 PTOV1 USP4 HEXB GKAP1 RAB39B TARS2 LMNA SPX TAF3 RBM22 IRF3 SF3A2 FBXO21 ELFN2 ZNF43 GPR27 PHGDH PGM2 IL22RA1 NR2C2 CRCT1 NRDC CHRNA9 NOL9 SLC23A2 TULP1 EGR4 C6orf47 SLC25A30 DR1 ZFP42 ZBTB37 OSBPL8 ERF PRICKLE3 FAM217A MUC2 CHRM2 LRTM1 KCNH4 MRGPRX3 FGF18 IL17RE TRMT61A EPHB6 ZIK1 ZNF154 CCL13 ZNF317 TONSL DGKZ ZYX RPS6KB1 AIRE GATD3 CABIN1 OXER1 IRS2 SLX4IP ETAA1 PTPRCAP STN1 DAAM1 RSF1 ADM GLE1 RPL23 HIBADH FANCE MNDA PRP4K KDM1B VMA12 DGKQ CCDC97 RYR3 CDK17 ACTL7A GJA10 LAIR2 PCDHGA11 GNAS APPL1 OR1S2 HABP4 ADM2 MISP PRPH2 MYO9B KRT2 SLC60A1 TEDC2 MAP3K9 PROM1 BRMS1 CCL18 DHX40 ANKRD11 ZNF502 POU3F4 APPBP2 COPG1 GPSM2 APC BIN1 TOX3 ZNF18 S100A5 LDHA CDX4 GTSF1L TMEM259 VEZT PPP1R14D CLP1 CEACAM4 IFITM3 THOC1 MARK1 ATXN2L RUFY3 ARHGEF10L SH2B3 TKFC ZNF320 SMIM43 RNF138 MFF CYRIA ZNF84 MC2R GHR PIKFYVE NNMT CHM RBM8A BRWD3 UROC1 CUL4A WIPI1 KIDINS220 CDHR5 XAB2 ATP12A MCCC1 LRCH3 HNRNPC RBFOX2 CRAMP1 FMR1 MLH3 RPL30 POGLUT3 CRTC1 ERCC3 AMN1 WNT4 KCTD2 TSKS TWNK ZNF394 FCN2 FASTK RBSN KLK1 GCM2 SPDL1 CCNJ SPINK2 ZNF175 SYCN ZNF25 E2F1 GADD45G RAPGEF3 MTCH1 CHPF2 NPY2R DGKI EFEMP1 WFIKKN2 SHOC2 NAMPT HIPK4 FLT4 CCDC28B CTCF DCST2 TMEM87A ARL4A MAST2 ZNF486 SLC7A3 NFAM1 WDR91 ESRP2 VSNL1 ETV7 NARS2 CNOT1 KLK11 PFDN4 CTBS SEMA4B GP9 ZNF407 VTI1A FAAH NEIL1 KLC1 SNCG OBI1 SHPRH TP63 ZNF197 TBP ZNF786 KCNN4 DPYSL4 SOWAHA CHRNB2 SLC6A3 DDX60 EFNA2 SRSF4 SEMA3D TPPP2 CHRNA4 CDH18 MED13 SUGT1 MUTYH ZNF546 LCAT GUSB MICAL3 MRPL9 YTHDC1 CHERP PTK6 PRSS22 SERINC3 DHX9 GTF2H4 CRYAB DCAKD PML ZNF280D ZBTB5 TMF1 ODF4 DDIT3 GANAB GORASP2 GBP2 OPRL1 MIA ZNF75A PPME1 CYP11B1 MPL MAGOH DNAJB5 F3 DUSP21 ATP2B2 NFRKB SFRP1 DDX1 CDC5L PURG POLI PRMT1 ALAS2 P2RY1 GHRHR SNRPF GBA1 MID2 DKC1 AIMP1 DYNC1LI2 MEIS3 FBLN1 EMILIN1 PEX26 NSD3 MYCN WASHC4 IL15 ZNF205 TXLNA MCFD2 PNPLA2 KLHDC2 SATB2 PRLR AR PYGO2 ARL6IP1 CDKL1 SFI1 KIFBP TSC22D1 CRYGC TSBP1 MMP10 TM4SF19 CES2 C8orf74 FOXO3 SETD4 TGFBI ZNF41 ARMH4 OMG SPATA16 ZSCAN10 ZNF470 PCDHGC3 ADD3 OSGIN1 SKI CNGB1 ZNF404 NCOA5 SKP1 LILRA5 FASN DIS3L CNN1 KLHL11 MAMLD1 ZNF547 UBE2E1 AKR1C4 ARHGEF11 LYPD4 EN1 MAT1A METTL4 SUMO3 TEAD2 PRRC2C TMEM140 SUPT7L CEBPB TTC17 ASF1B BCHE MTMR3 CRY2 TRIP4 TFRC HPCAL4 BTNL3 CFP MTA2 MAL ST7 LHX1 SRRM2 TAB3 DSG3 PLEKHB2 NFYC RAB11FIP3 DLX6 SERPINB10 DUOX2 LRRC37B EVX1 TNS2 COMMD3 MNX1 PRDM12 NSMCE4A CNTN3 RREB1 LHX3 STXBP3 SHFL SLC9A3 ZNF160 NPFFR1
